Gene lists read by software from the paper's tables and supplementary files (Rummagene). Names were converted to human gene symbols, whatever the organism studied; row order is not kept.

Genes (8): SLC2A4, SLC2A6, SLC2A3, SLC2A10, SLC2A8, SLC2A1, SLC2A12, SLC2A9
Column: KCHL_15_1973788.nxml--Gene
Caption: investigate the expression of SLC2s in breast cancer. As shown in Figure 2 and **Table 1**  Significant changes of SLC2s expression in transcript level compared BRCA tissues with normal tissues. P<0.05 was treated as significantSLC2A1SLC2A6SLC2A8SLC2A10SLC2A3SLC2A4SLC2A9SLC2A12

Paper: PMC8425726
